Paper: PMC12597552
Gene lists read by software from the paper's tables and supplementary files (Rummagene). Names were converted to human gene symbols, whatever the organism studied; row order is not kept.

Column: mmc1.pdf-0-P450_enzymes; mmc1.pdf-1-Unnamed_0
Genes (8): CYP1A2 CYP2B6 CYP2C19 CYP2C8 CYP2C9 CYP2D6 CYP2E1 CYP3A4
